Paper: PMC12727542
Gene lists read by software from the paper's tables and supplementary files (Rummagene). Names were converted to human gene symbols, whatever the organism studied; row order is not kept.

Column: 42255_2025_1397_MOESM4_ESM.xlsx-Foglio1-Kinase_Name
Genes (88): AKT1, AKT2, AKT3, ARAF, ATR, AURKB, BRAF, CAMK2A, CAMK2B, CAMK2D, CAMK2G, CAMK4, CDK10, CDK13, CDK15, CDK17, CDK18, CDK3, CDK6, CDKL1, CHEK2, CHUK, COQ8A, CSNK1A1, CSNK2A1, DAPK1, DAPK3, DCLK2, GRK2, GSK3B, IKBKB, MAP3K14, MAP3K8, MAP4K4, MAPK12, MAPKAPK2, MAPKAPK3, MINK1, MKNK2, MTOR, MYLK3, NEK10, NPR1, NPR2, PAK1, PAK2, PIM1, PIM2, PIM3, PKN1, PKN2, PLK3, PRKAA1, PRKACA, PRKACB, PRKACG, PRKCA, PRKCB, PRKCD, PRKCE, PRKCG, PRKCH, PRKCI, PRKCQ, PRKCZ, PRKD1, PRKDC, PRKG1, PRKG2, PRKX, PSKH1, RAF1, ROCK1, ROCK2, RPS6KA1, RPS6KA2, RPS6KA3, RPS6KA4, RPS6KA5, RPS6KA6, RPS6KB1, RPS6KB2, RPS6KC1, SGK1, SGK2, SGK3, STK38L, TNIK

Column: 42255_2025_1397_MOESM9_ESM.xlsx-Fig_1c-Unnamed_0
Genes (20): AKT2, AKT3, CAMK2A, CAMK2D, CAMK2G, CAMK4, CHUK, MAP3K8, PRKACA, PRKACB, PRKCA, PRKCB, PRKCD, PRKCE, PRKD1, PRKG1, PRKG2, PRKX, RPS6KA5, RPS6KB2

Column: 42255_2025_1397_MOESM19_ESM.xlsx-Extended_Data_Fig_4-Unnamed_4
Genes (52): ABHD3, ABLIM1, ACADL, ACTR3, ACVR1, ADCY7, ADGRD1, APLNR, APOM, ARF1, ARHGAP35, ARHGEF25, ATF3, ATP2A1, ATXN1, BACH1, BCL2L11, BET1L, BIRC5, BMP4, C1QA, C1R, CAMK1D, CAMK2D, CAPN6, CCL2, CCN1, CCND2, CCR7, CD14, CD28, CD4, CD44, CDH11, CDK6, CDKN1B, CFL2, CHI3L1, CISH, COL15A1, COL18A1, CTTN, CXCR4, DOCK10, EIF3F, ERBB3, FCER1G, HGF, IFI6, IL6, INPP5J, KRAS

Column: 42255_2025_1397_MOESM19_ESM.xlsx-Extended_Data_Fig_4-Unnamed_5
Genes (76): ABLIM2, ACVR1C, ADCY7, ADGRD1, ADGRG1, AGTRAP, AKAP13, APLNR, ARF1, ARG2, ARHGAP35, ARHGAP9, ARHGEF17, ARPC1B, ATP2A1, ATP2A3, AVPR1A, BCL2L11, BIRC5, C1QB, C1S, CACNG1, CAMK1D, CAMK2D, CAPN6, CBR1, CCL2, CCL3, CCN3, CCND2, CCR7, CD4, CD44, CD58, CDH15, CDK5, CDK6, CDKN1B, CENPO, CFH, CHP1, CISH, CLK3, COL16A1, COL18A1, COL1A1, CSF1R, CXCL12, CXCL3, EDN1, EIF2AK3, EIF4EBP1, ENPP6, EPHA3, ERBB3, ERBB4, FBLIM1, FGF13, FGFR1, FNBP1, FOXO1, FOXO3, FZD10, GNAS, GNB4, GNG2, IFIT1, IL6, IL6R, INPP5J, ITGA11, ITGAV, JAK2, KRAS, MAP3K10, MAPK10

Column: 42255_2025_1397_MOESM19_ESM.xlsx-Extended_Data_Fig_4-Unnamed_6
Genes (72): ACVR2B, ADGRG1, ADGRG2, AKAP14, ARG2, ARHGAP9, ARPC1B, ARPC5, ATP2A3, ATP2B2, BIRC5, C1QC, C2, CACNG1, CAMK1D, CAMK2D, CCL13, CCNC, CCNG2, CD209, CD44, CD5, CD83, CDH23, CDK5, CDKN1B, CENPU, CFL2, CHP1, CLK4, COL18A1, COL1A1, COL1A2, CXCL12, CXCR4, CYP4Z1, E2F3, EDN1, EIF3F, EIF4EBP3, EPHB3, ERBB4, FGF16, FN1, FNBP1, FOSB, FOXO1, FZD10, FZD2, GABBR1, GDNF, GDPD1, GNA14, GNB4, GNB5, GNG2, GNG7, HGF, HMGB1, HMMR, IFNAR1, IL17B, IL18, ITGA4, ITGB1, ITPR2, JAK2, KRAS, LBP, MAP3K12, MAPK13, PRKAA2

Column: 42255_2025_1397_MOESM19_ESM.xlsx-Extended_Data_Fig_4-Unnamed_7
Genes (64): ADCY7, ADGRG2, ADGRV1, AKAP6, ARHGDIG, ARPC5, ASXL1, BACE1, BMAL1, BMP4, C3AR1, C5, CACNG1, CAMK2D, CCL2, CD28, CD44, CDK8, CDKN1B, CFL2, CHP1, CLDN24, CLTA, COL18A1, COL1A1, COL1A2, COL3A1, CRMP1, CSF1R, CXCL3, CXCR4, DNAJA4, EIF2AK3, EPHB3, FCER1G, FGF6, FNBP1, FOXO3, FZD10, FZD2, FZD5, GDPD3, GNA14, GNA15, GNAS, GNB5, GNG2, GNG7, H2AZ1, IFNAR1, IFNGR1, IL18, IL6, IRS2, ITGA4, ITGA5, ITGAV, JAK2, KRAS, LYN, MAP3K5, MAPK10, MRAS, SERPINE1

Column: 42255_2025_1397_MOESM19_ESM.xlsx-Extended_Data_Fig_4-Unnamed_8
Genes (78): ADGRV1, AKAP13, APLNR, ARHGEF17, ATF3, BCL2L11, BET1L, BIRC5, C5, CAMK1D, CAMK2D, CAPN6, CCL24, CCL3, CD14, CD69, CDC42EP5, CDK5, CDKN1B, CFB, CFL2, CHP1, CLTCL1, COL1A1, COL1A2, COL3A1, COL5A3, CTTN, CXCL12, DNAJB5, DPYSL3, EDN1, EPHA3, ERBB3, EZH2, FCGR1A, FGFR1, FNBP1, FOXO1, FPR3, FZD2, FZD5, FZD7, GNA14, GNA15, GNAS, GNB4, GNG2, GNG7, GSN, IFNAR1, IFNGR2, IL10RA, IL18, IL4R, IL6, IL6R, INCENP, INHBA, IRS2, ITGA4, ITGA5, ITGAE, ITGAV, ITGB1, KRAS, LPAR1, LYN, MAP3K10, MAPK10, MAPK13, MRAS, MYC, NFATC4, OSM, PARP2, PIK3CG, TGFB1

Column: 42255_2025_1397_MOESM19_ESM.xlsx-Extended_Data_Fig_4-Unnamed_9
Genes (75): APLNR, ARHGEF17, ARPC1B, ATP2A1, CACNG1, CAMK1D, CAMK2D, CAPN6, CCL2, CCL4, CD83, CDH11, CDKN1B, CDKN3, CFL2, CLTA, COL1A2, COL28A1, COL5A3, CPS1, CRABP2, CTTN, CXCL12, CXCR4, CYFIP2, DNAJC15, DNM1, EIF4EBP1, EPHB3, F10, FCER1G, FGFRL1, FOXO3, FZD10, FZD5, FZD7, FZD9, GNA14, GNA15, GNAS, GNB4, GNB5, GNG7, GRIN2D, IFIH1, IL10RB, IL17B, IL18, IL6, IRS2, ISG15, ITGA4, ITGA5, ITGAV, ITGB1, ITGB5, JAK2, KAT5, KRAS, MAP3K12, MAP3K5, MAPK10, MAPK13, MAPK6, MMP2, MRAS, MT1A, MYC, NTN1, PARP3, PDGFD, PIK3CG, PIK3R1, PLAU, TGFB2

Column: 42255_2025_1397_MOESM19_ESM.xlsx-Extended_Data_Fig_4-Unnamed_10
Genes (71): ARPC5, ATP2A3, AVPR1A, CAMK2D, CAMKK1, CCL3, CDH15, CDK6, CHP1, CLTCL1, COL18A1, COL3A1, CPT1C, CXCL12, CXCR4, CYFIP2, DNAJC17, EDN1, EPHA3, ERBB3, F13A1, FCER1G, FGF13, FN1, FNBP1, FOXO1, FSCN1, FZD2, FZD7, FZD9, GNA14, GNA15, GNAS, GNB4, GNB5, GNG2, HGF, IFIH1, IL11RA, IL17B, IL18, ITGA4, ITGA5, ITGAV, ITGAX, ITGB1, ITGB5, ITGB8, ITPR2, JAK2, KMT2A, KRAS, MAP3K10, MAP3K5, MAP4K1, MAPK10, MAPK13, MMP9, MRAS, MT1E, MYC, MYL10, NGFR, PARP4, PDGFRA, PIK3CG, PIK3R1, PIK3R3, PPP1R14A, PRKACB, RAP2A

Column: 42255_2025_1397_MOESM19_ESM.xlsx-Extended_Data_Fig_4-Unnamed_11
Genes (71): BDKRB1, CAMK2D, CAMKK2, CD200R1, CD44, CDH11, CDH23, CDKN1B, COL1A1, COL5A1, COL5A3, CXCR4, DNAJC4, DOT1L, DUSP1, EDIL3, EPHA7, ERBB4, FGF13, FGF16, FOSB, FOXO3, FZD5, FZD9, GNA15, GNAS, GNB4, GNB5, GNG2, GNG7, GSN, HGF, HK2, HP, HSPA2, IFNAR1, IL13RA1, IL18, IL6, ITGA5, ITGAV, ITGAX, ITGB1, ITGB5, ITGB8, KRAS, LBP, LEP, MAP3K12, MAP4K1, MAPK10, MAPK13, MAPK6, MMP11, MRAS, MT1G, MYL5, NPR2, NTF3, OAS1, PAK3, PARP9, PDGFRB, PIK3CG, PIK3R1, PIK3R3, PIK3R5, PPP1R14B, PRKAR2A, PROS1, RASD1

Column: 42255_2025_1397_MOESM19_ESM.xlsx-Extended_Data_Fig_4-Unnamed_12
Genes (63): C3AR1, CDH11, CDH15, CFL2, CHP1, COL1A2, COL5A2, DNAJC9, DUSP18, DUSP6, EPHB3, FCER1G, FGF16, FGF6, FGFR1, FZD7, GNA14, GNAS, GNB4, GNB5, GNG2, GNG7, HSPA2, HSPA6, IFNGR1, IL17RD, IL18, IL6, ITGA11, ITGA4, ITGAV, ITGB1, ITGB5, ITPR2, KAT6B, KRAS, LIF, LYN, MAP3K10, MAP3K5, MAP4K4, MAPK10, MAPK6, MMP14, MMP2, MRAS, MT1M, MYL10, MYL9, NLRP3, PAK3, PAK6, PDGFRB, PIK3CG, PIK3R1, PIK3R3, PIK3R5, PPP1R14C, PRKACB, PRKG1, RELA, STAT5A, THBD

Column: 42255_2025_1397_MOESM19_ESM.xlsx-Extended_Data_Fig_4-Unnamed_13
Genes (65): CACNG1, CAMK1D, CDH15, CDH23, CHRND, CIT, COL3A1, COL5A3, CSF1R, DUSP6, DVL2, E2F3, EIF2AK3, ENPP6, FCGR1A, FGF6, FN1, FOXO1, FZD9, GNA14, GNA15, GNAS, GNB4, GNB5, GNG2, GNG7, HSPA6, IFNGR2, IL18, IL4R, IL6, IL6R, ITGA4, ITGAX, ITGB1, ITGB5, ITGB8, JAK2, KRAS, LEP, LPAR1, MAP3K10, MAP3K12, MAPK10, MAPK13, MAPT, MMP16, MMP9, MRAS, MRC1, MT1X, MYL5, MYLK, PAK6, PIK3CG, PIK3R1, PIK3R3, PIK3R5, PPP1R3A, PRKACB, PRKAR2A, PRKCA, RAP2A, RELA, RYR3

Column: 42255_2025_1397_MOESM19_ESM.xlsx-Extended_Data_Fig_4-Unnamed_14
Genes (63): CAMK2D, CDH23, CDK5, COL5A3, COL6A1, CXCL12, EDN1, EIF4EBP1, ENC1, ENPP6, FN1, FNBP1, FOXO1, FOXO3, FSCN1, GABBR1, GNA15, GNAS, GNB5, GNG2, GNG7, GRIN2D, HDAC10, IL17B, IL6, IL6R, ITGA5, ITGB1, ITGB5, ITGB8, ITPR2, JAK2, KDR, KRAS, LEP, LIF, MAP3K10, MAP3K5, MAP4K1, MAPK10, MAPK13, MAPK6, MAPT, MMP2, MPO, MRAS, MYC, MYL10, MYL9, NFATC4, PDGFD, PIK3CG, PIK3R1, PIK3R3, PIK3R5, PPP1R15A, PPP2R5A, PRF1, PRKAR2A, RAP2A, RASD1, RPS10, UNC5B

Column: 42255_2025_1397_MOESM19_ESM.xlsx-Extended_Data_Fig_4-Unnamed_15
Genes (62): CCND2, CCR2, CFL2, CNTNAP1, COL6A2, DVL2, EIF4EBP1, EPHX1, EYA2, EZH2, FOXO3, GABARAPL2, GABBR1, GDPD1, GNA14, GNAS, GNG2, GNG7, GRIN2D, GSN, HDAC10, HTR2A, IFNAR1, IL18, IL6, IL6R, IL7R, ITGAE, ITGAV, ITIH3, ITPR2, JAK2, KALRN, KRAS, LIF, MAP3K12, MAPK10, MAPK13, MMP2, MMP9, MPO, MRAS, MYC, MYD88, MYH10, MYL10, MYL5, NGFR, P2RY13, PIK3CG, PIK3R1, PIK3R3, PIK3R5, PLA2G4C, PPP2R5B, PRKCA, RAP2A, RASD1, RELA, RPS11, RUNX2, UNC5C

Column: 42255_2025_1397_MOESM19_ESM.xlsx-Extended_Data_Fig_4-Unnamed_16
Genes (67): CCR2, CCR7, COL6A6, COMP, EDN1, ENPP6, FKBP5, FNBP1, FOXO3, GADD45G, GDNF, GDPD1, GDPD3, GNA15, GNB4, GNG7, HDAC10, HGF, IL18, IL6, ITGA4, ITGAV, ITGB1, ITPR2, JAK2, KDR, KRAS, LYN, MAP3K5, MAP4K4, MAPK10, MAPK13, MAPT, MCF2L, MMP11, MMP9, MRAS, MYC, MYD88, MYH14, MYH6, MYL5, MYL9, NCF2, NGFR, NLRC3, P2RY14, PIK3R1, PIK3R3, PIK3R5, PLAU, PLCB2, PPP1R14A, PRKACB, PRKCA, PTTG1, PYGM, RAP2A, RASD1, RASSF5, RELA, RPS12, RPS6KA1, SERPINE1, SMAD3, SOCS2, TLN2

Column: 42255_2025_1397_MOESM19_ESM.xlsx-Extended_Data_Fig_4-Unnamed_17
Genes (64): CCR7, CELSR1, COL8A1, EIF4EBP1, EZH2, FGF13, FMO1, GADD45G, GDPD3, GLUL, GNA14, GNAS, GNB5, H1-0, HSPA2, IFNGR1, IL6, IL6R, ITGA5, ITGAX, ITGB5, JAK2, KCNJ5, KDR, KRAS, LTK, MAP3K10, MAPK10, MAPK13, MCU, MMP14, MMP2, MRAS, MYC, MYH2, MYL9, MYLK, NCF2, NCF4, NLRP3, NPR2, PDK3, PIK3CG, PIK3R3, PIK3R5, PLAUR, PLCB2, PPP1R14B, PRKACB, PRKAR2A, PRKCA, RAP2A, RASD1, REC8, RELA, RHOH, RPL10, RPS15, RPS6KA5, SMAD3, SOCS3, SUV39H1, TLR7, VAV1

Column: 42255_2025_1397_MOESM19_ESM.xlsx-Extended_Data_Fig_4-Unnamed_18
Genes (66): CDK6, CELSR2, EIF4EBP3, FCER1G, FGF16, FGFR1, GCLC, GNA15, GNAS, GNB4, GNG2, GRIN2D, H1-10, HSPA6, IL6, IL6R, INPP5J, ITGAV, ITGB1, JAK2, KRAS, LBP, LIF, LPAR1, LYN, MAP3K10, MAP3K12, MAPK13, MMP11, MMP16, MMP2, MRAS, MYH10, MYH3, MYLK, MYLK2, NCF2, NFATC4, NGFR, OAS1, OSM, PAK3, PDE10A, PDGFD, PDK4, PIK3R1, PIK3R5, PLCB2, PLEKHA4, PPP1R14C, PRKACB, PRKAR2A, PRKCA, RAP2A, RASD1, RELA, RHOJ, RPL10A, RPS16, RPS6KA1, RPS6KB2, STAG1, STAT5A, TGFB1, TYROBP, VAV2

Column: 42255_2025_1397_MOESM19_ESM.xlsx-Extended_Data_Fig_4-Unnamed_19
Genes (63): CDKN1B, EPHA3, FGF6, FGFR1, FNBP1, GNAS, GNB4, GNB5, GNG7, GSR, H1-2, HMGB1, HTT, IL6R, ING1, IRF5, ITGA5, ITGB1, ITGB5, LEP, LYN, MAP3K10, MAP3K12, MAP3K5, MAPK10, MMP14, MMP2, MMP9, MRAS, MYC, MYH14, MYH6, MYL10, NCKAP1, NGFR, NPR2, OAS3, P2RY13, PAK3, PAK6, PDE1A, PDGFRA, PIK3CG, PIK3R3, PPP1R3A, PPP2R5A, PRKACB, PRKAR2A, PRKCA, PTGER3, RAP2A, RASD1, RHOQ, RPL21, RPS19, RPS6KA5, SCN5A, SLC8A3, STAG2, STAT5A, SYK, TGFB2, TYRP1

Column: 42255_2025_1397_MOESM19_ESM.xlsx-Extended_Data_Fig_4-Unnamed_20
Genes (62): CELSR1, EPHA7, FGFR1, FOXO1, FPR3, GNB4, GNB5, GNG2, GRIN2D, GSTZ1, IFNGR1, ISG15, ITGB5, ITGB8, ITPR2, JAK2, MAP3K10, MAP3K12, MAP3K5, MAPK10, MAPK13, MAPK6, MCU, MMP16, MMP9, MPO, MRAS, MST1R, MYH2, MYL5, NFATC4, OSM, P2RY14, PAK3, PAK6, PARD6G, PDE1B, PDE4A, PDGFRB, PIK3CG, PIK3R1, PIK3R5, PPP2R5A, PPP2R5B, PRKAR2A, PRKCA, RAB34, RAP2A, RASD1, RHOH, RPL24, RPS2, RPS6KA1, RPS6KB2, SLC8A3, TBX5, TLR7, VASP, VAV1, VEGFD, WNT11, ZW10

Column: 42255_2025_1397_MOESM19_ESM.xlsx-Extended_Data_Fig_4-Unnamed_21
Genes (53): CELSR2, CRIPTO, EPHB3, FGFRL1, FZD10, GNB5, GNG2, GNG7, HMGCS2, IFNGR2, ITGA4, JAK2, KRAS, MAPK10, MAPK13, MDK, MMP2, MRAS, MYH3, MYL10, MYL9, NAPB, NCF2, NGFR, PAK3, PAK6, PDE10A, PDE1A, PDE3B, PDE4C, PDGFD, PIK3CG, PIK3R1, PIK3R3, PLA2G4C, PPP2R5B, PRKCA, RAP2A, RASD1, RELA, RHOJ, RPL27, RPS20, RPS6KA5, SH2D2A, SLC9A1, SOCS2, STMN2, TLR8, TRAF4, VAV2, WIPF1, WNT5A

Column: 42255_2025_1397_MOESM19_ESM.xlsx-Extended_Data_Fig_4-Unnamed_22
Genes (55): E2F3, FZD10, FZD2, GNG2, GNG7, GRIN2D, IL18, ITGA4, ITGA5, KRAS, LBP, LEP, MAFK, MAPK10, MAPK13, MAPK6, MED12L, MMP9, MRAS, MYC, MYD88, MYH6, MYL5, MYL9, MYLK, NCF4, NFATC4, OCLN, PAK3, PAK6, PDE1A, PDE1B, PDE4A, PDGFRA, PENK, PIK3CG, PIK3R1, PIK3R3, PIK3R5, PLAAT4, PRKACB, RAP2A, RASD1, RGS14, RHOQ, RPL32, RPS21, RPS6KB2, SNAI2, SOCS3, SYK, TBXA2R, TGFB1, TREM1, WNT9A

Column: 42255_2025_1397_MOESM19_ESM.xlsx-Extended_Data_Fig_4-Unnamed_23
Genes (51): FPR3, FZD2, FZD5, GNG7, H1-0, IL6, ITGA5, ITGAV, KALRN, LEP, MAP3K5, MCU, MED15, MMP11, MRAS, MYC, MYD88, MYL10, MYL5, MYL9, NCF2, NGFR, OGFR, PAK6, PARD6G, PDE1B, PDE4A, PDE4C, PDGFRB, PIK3CG, PIK3R1, PIK3R3, PIK3R5, PLAAT5, PLCB2, PPP1R14A, PRKAR2A, RAP2A, RASD1, RELA, RPL34, RPS10, RPS25, RPS6KB2, SPP1, TBXA2R, TGFB2, TIMP1, TYROBP, VAV1, WIPF1

Column: 42255_2025_1397_MOESM19_ESM.xlsx-Extended_Data_Fig_4-Unnamed_24
Genes (48): FZD10, FZD5, FZD7, H1-10, IL6R, ITGA4, ITGAV, ITGB1, KRAS, LIF, MED30, MGST1, MMP14, MRAS, MYC, MYH10, MYL5, MYL9, NAA10, NDUFA5, NFATC4, OSM, PAK3, PDE1A, PDE3B, PDE4C, PDE6G, PDGFD, PIK3CG, PIK3R1, PIK3R3, PIK3R5, PLCB2, PPP1R14B, PRKACB, PRKCA, RAP2A, RASD1, RPL35, RPS11, RPS27, SHC2, SOCS3, STK38, SUV39H1, TGFBR3, TIMP2, VAV2

Column: 42255_2025_1397_MOESM19_ESM.xlsx-Extended_Data_Fig_4-Unnamed_25
Genes (48): FZD2, FZD7, FZD9, H1-2, ITGA5, ITGB1, ITGB5, JAK2, LILRB4, LYN, MMP11, MMP16, MRAS, MYH14, MYL9, MYLK, NCF2, NFATC4, NGFR, PAK3, PAK6, PCK1, PDE1B, PDE4A, PDE8B, PDGFRA, PIK3CG, PIK3R1, PIK3R3, PIK3R5, PLCB2, PPARG, PPP1R14C, PRKAR2A, PRKCA, RAP2A, RASD1, RELA, RPL35A, RPS12, RPS27A, SHC3, SYK, TGFB1, TIMP4, TNFAIP6, VEGFD, WNT11

Column: 42255_2025_1397_MOESM19_ESM.xlsx-Extended_Data_Fig_4-Unnamed_26
Genes (43): FZD5, FZD9, GABBR1, GLI1, ITGAV, ITGB5, JAK2, KCNJ5, LYN, MAPT, MMP14, MMP2, MYH2, MYLK2, NFATC4, PAK6, PCGF2, PDE4C, PDGFRA, PDGFRB, PENK, PFKFB3, PIK3CG, PIK3R1, PIK3R3, PIK3R5, PPP1R14B, PPP1R3A, PRKACB, PRKCA, RAP2A, RASD1, RELA, RGS13, RGS2, RPL37A, RPS15, RPS28, SHF, TLN2, VAV1, WNT11, WNT5A

Column: 42255_2025_1397_MOESM19_ESM.xlsx-Extended_Data_Fig_4-Unnamed_27
Genes (39): FZD7, GDPD1, GLI2, GNA14, ITGB1, ITPR2, KALRN, MAP3K10, MAP4K4, MAPK10, MMP16, MMP9, MRAS, MYH3, PAK3, PDE6G, PDGFRB, PDK3, PFKM, PIK3CG, PIK3R1, PIK3R3, PIK3R5, PLA2G4C, PLCB2, PPP2R5A, PRKAR2A, PRKCA, RAP2A, RASD1, RELA, RHOH, RIPK2, RPL38, RPS16, RPS3, TGFB1, WNT5A, WNT9A

Column: 42255_2025_1397_MOESM19_ESM.xlsx-Extended_Data_Fig_4-Unnamed_28
Genes (39): FZD9, GDPD3, GLIS2, GNA15, ITGB5, KDELR3, KRAS, MAP3K12, MAPK13, MMP2, MRAS, MYH6, NAP1L1, PAK6, PDE8B, PDK4, PIK3R1, PIK3R3, PLAAT4, PLCB2, POLR1E, POLR2I, PPP2R5B, PRKACB, PRKCA, PRKG1, RAP2A, RASD1, RASSF5, RELA, RHOH, RHOJ, RNASEL, RPL8, RPS19, RPS3A, SHC2, TGFB2, WNT9A

Column: 42255_2025_1397_MOESM19_ESM.xlsx-Extended_Data_Fig_4-Unnamed_29
Genes (37): GABBR1, GNA14, GNAS, IL18, LIPE, MAP4K4, MAPK10, MAPK6, MMP9, MRAS, MYC, MYL10, NAPB, PIK3CG, PIK3R3, PIK3R5, PKIG, PLAAT5, POLR2K, PPARG, PRKAR2A, PRKCA, RAP2A, RASD1, RELA, RHOH, RHOJ, RHOQ, RPL9, RPS2, RPS5, RPS6KB2, RYR3, SEMA5A, SHC3, SYK, TNFSF13B

Column: 42255_2025_1397_MOESM19_ESM.xlsx-Extended_Data_Fig_4-Unnamed_30
Genes (37): GNA15, GNB4, IRS2, MAPT, MRAS, MYD88, MYH10, MYL10, MYL5, NLGN2, OSM, PIK3CG, PIK3R1, PIK3R5, PLCB2, PPIB, PRKAA2, PRKACB, PRKCA, RAP2A, RASD1, RBP1, RBP4, RHOH, RHOQ, RPLP2, RPS20, RPS9, SEMA6B, SHF, SIPA1, SLC8A3, SMAD3, SOCS2, TGFB1, TYROBP, VEGFD

Column: 42255_2025_1397_MOESM19_ESM.xlsx-Extended_Data_Fig_4-Unnamed_31
Genes (36): GNAS, GNB5, ITGA4, MMP9, MYC, MYH2, MYL10, MYL5, MYL9, NFATC4, NLGN3, PAK3, PDGFD, PIK3R1, PIK3R3, PLCB2, PRKACB, PRKAR2A, PRKCA, PSME4, PVR, RAP2A, RASD1, RBP4, RELA, RHOJ, RPS10, RPS21, SERPINE1, SOCS3, SP1, TGFB2, THY1, TNNC2, VCAN, WNT11

Column: 42255_2025_1397_MOESM19_ESM.xlsx-Extended_Data_Fig_4-Unnamed_32
Genes (34): GNG2, ITGA5, MYD88, MYL10, MYL5, MYL9, MYLK, OSM, PAK6, PIK3CG, PIK3R3, PIK3R5, PRKACB, PRKAR2A, PTGER3, RAP2A, RASD1, RBP5, RCOR2, RELA, RHOH, RHOQ, RPS11, RPS25, SHC2, SIRT1, SMAD3, SP1, SURF1, TGFB1, TIMP1, TLR7, TNNI2, WNT5A

Column: 42255_2025_1397_MOESM19_ESM.xlsx-Extended_Data_Fig_4-Unnamed_33
Genes (38): GNG7, ITGAV, MYL5, MYL9, MYLK2, NCF2, PAG1, PAK3, PDGFD, PIK3R1, PIK3R5, PPP2R5A, PRKAR2A, PRKCA, PTGIR, RAP2A, RASD1, RCOR3, RELA, RGS1, RHOH, RHOJ, RORC, RPS12, RPS27, RPS6KA5, SHC3, SIRT4, SLC8A3, SMPDL3A, STAT5A, SUV39H1, TGFB1, TGFB2, TIMP2, TLR8, TNNI3, WNT9A

Column: 42255_2025_1397_MOESM19_ESM.xlsx-Extended_Data_Fig_4-Unnamed_34
Genes (36): GPR137C, HDAC10, ITGB1, MYL9, MYLK, NCKAP1, NFATC4, PAK6, PIK3CG, PIK3R3, PPP2R5B, PRKACB, PRKG1, RAP2A, RASD1, RASSF5, RGS11, RGS14, RHOH, RHOJ, RHOQ, RPS15, RPS27A, RPS6KB2, SAA1, SHF, SMAD3, SNAI2, SP1, TGFB1, TGFB2, TGFBR3, TIMP4, TNFRSF10B, TNFSF13B, TP63

Column: 42255_2025_1397_MOESM19_ESM.xlsx-Extended_Data_Fig_4-Unnamed_35
Genes (35): GPR156, IFNAR1, ITGB5, MYLK, NCF2, NCKAP1L, NLRP3, PIK3CG, PIK3R1, PIK3R5, PRKAR2A, PRKCA, PTK7, PTPN13, RAP2A, RASD1, RELA, RGS13, RGS2, RHOH, RHOJ, RHOQ, RPS16, RPS28, SAA2, SERPINE1, SNAI2, SP1, SPI1, SUV39H1, TGFB2, TNFRSF21, TNFSF13B, VASP, VEGFD

Column: 42255_2025_1397_MOESM19_ESM.xlsx-Extended_Data_Fig_4-Unnamed_36
Genes (27): GPR162, IL10RA, JAK2, MYLK2, NTF3, PAK3, PIK3R1, PIK3R3, PLAU, PRKACB, PTGER3, RAP2A, RASD1, RGS14, RHOH, RHOJ, RHOQ, RPS19, RPS3, RPS6KA1, SERPINE1, SYK, TAF9B, TEK, TGFB1, TIMM50, VAV1

Column: 42255_2025_1397_MOESM19_ESM.xlsx-Extended_Data_Fig_4-Unnamed_37
Genes (25): GPR183, IL10RB, KDR, NFATC4, PAK6, PIK3CG, PIK3R3, PIK3R5, PRKAR2A, RAP2A, RASD1, RASSF5, RHOJ, RHOQ, RPS2, RPS3A, RPS6KA1, SMPDL3A, SOCS2, TEK, TGFB2, TOMM40L, TYROBP, VASP, VAV2

Column: 42255_2025_1397_MOESM19_ESM.xlsx-Extended_Data_Fig_4-Unnamed_38
Genes (25): GPR27, IL11RA, KRAS, NGFR, PDGFD, PIK3CG, PIK3R1, PIK3R5, PLAAT4, RAP2A, RASD1, RHOQ, RPS20, RPS5, RPS6KA5, SH2D3C, SOCS3, TBXA2R, TIE1, TLN2, TNFSF13B, TOMM7, VAV1, VEGFD, WIPF1

Column: 42255_2025_1397_MOESM19_ESM.xlsx-Extended_Data_Fig_4-Unnamed_39
Genes (21): GPR68, IL13RA1, LEP, NTN1, PIK3CG, PIK3R1, PIK3R3, PLCB2, PRKCA, RASD1, RELA, RPS21, RPS6KA1, RPS6KB2, RPS9, SAA1, TRIM28, TSPAN1, VAV2, VEGFD, VIPR2

Column: 42255_2025_1397_MOESM19_ESM.xlsx-Extended_Data_Fig_4-Unnamed_40
Genes (19): GPRC5A, IL17B, MAPK10, PDE10A, PIK3R1, PIK3R3, PIK3R5, PRKAA2, RAP2A, RHOH, RPS25, RPS6KB2, RYR3, SAA2, SPP1, TGFB1, TUBA1A, VASP, WIPF1

Column: 42255_2025_1397_MOESM19_ESM.xlsx-Extended_Data_Fig_4-Unnamed_41
Genes (17): GPRC5C, IL17RD, MAPK13, PDE1A, PIK3R3, PIK3R5, PLA2G4C, PRKACB, RASD1, RHOJ, RPS27, SERPINE1, SHC2, TGFB1, TGFB2, UCP2, WIPF1

Column: 42255_2025_1397_MOESM19_ESM.xlsx-Extended_Data_Fig_4-Unnamed_42
Genes (15): GRIK2, HGF, IL18, MRAS, PDE1B, PIK3R5, PKN1, PRKAR2A, RELA, RHOQ, RPS27A, SHC3, SIRT1, TGFB2, ZBTB14

Column: 42255_2025_1397_MOESM19_ESM.xlsx-Extended_Data_Fig_4-Unnamed_43
Genes (14): GRIN2D, HTR2A, IL4R, MYC, PDE3B, PRKCA, RAP2A, RELA, RPS28, S100B, SHC2, SHF, SMAD3, TNC

Column: 42255_2025_1397_MOESM19_ESM.xlsx-Extended_Data_Fig_4-Unnamed_44
Genes (14): HGF, IL6, KRAS, MYD88, PDE4A, RAP2A, RASD1, RHOH, RPS3, SHC3, SNCB, SYK, TGFB1, VEGFD

Column: 42255_2025_1397_MOESM19_ESM.xlsx-Extended_Data_Fig_4-Unnamed_45
Genes (13): HTR2A, IL6R, LPAR1, MYL10, PDE4C, RASD1, RHOJ, RPS3A, SHF, SLC9A1, STXBP2, TGFB1, TGFB2

Column: 42255_2025_1397_MOESM19_ESM.xlsx-Extended_Data_Fig_4-Unnamed_46
Genes (14): IL7R, ITPR2, MMP2, MYL5, PDE6G, RELA, RHOQ, RPS5, SYK, SYN2, TGFB2, TGFBR3, TLN2, TLR7

Column: 42255_2025_1397_MOESM19_ESM.xlsx-Extended_Data_Fig_4-Unnamed_47
Genes (13): ITGA4, KDR, MMP9, MYL9, PDE8B, RPS6KB2, RPS9, SLC9A1, SYT6, TGFB1, TGFBR3, TLR8, VAV1

Column: 42255_2025_1397_MOESM19_ESM.xlsx-Extended_Data_Fig_4-Unnamed_48
Genes (12): ITGA5, KRAS, MRAS, MYLK, PLCB2, RUNX2, TGFB2, THBS2, TLR7, VAV2, VEGFD, WIPF1

Column: 42255_2025_1397_MOESM19_ESM.xlsx-Extended_Data_Fig_4-Unnamed_49
Genes (10): ITGAV, LPAR1, MYLK2, P2RY10, PPP1R14A, SHC2, THBS3, TLR7, TLR8, WNT11

Column: 42255_2025_1397_MOESM19_ESM.xlsx-Extended_Data_Fig_4-Unnamed_50
Genes (10): ITGB1, MRAS, NCF2, P2RY13, PPP1R14B, SHC3, THBS4, TLR8, TYROBP, WNT5A

Column: 42255_2025_1397_MOESM19_ESM.xlsx-Extended_Data_Fig_4-Unnamed_51
Genes (7): ITGB5, NGFR, P2RY14, PPP1R14C, SHF, TNFSF13B, WNT9A

Column: 42255_2025_1397_MOESM19_ESM.xlsx-Extended_Data_Fig_4-Unnamed_52
Genes (7): ITPR2, P2RY10, PDGFD, PIK3CG, PPP1R3A, SP1, TRAF4

Column: 42255_2025_1397_MOESM19_ESM.xlsx-Extended_Data_Fig_4-Unnamed_53
Genes (7): JAK2, P2RY13, PDGFRA, PIK3R1, PRKACB, VAV1, VEGFD

Column: 42255_2025_1397_MOESM19_ESM.xlsx-Extended_Data_Fig_4-Unnamed_54
Genes (5): KRAS, P2RY14, PDGFRB, PIK3R3, PRKAR2A

Column: 42255_2025_1397_MOESM19_ESM.xlsx-Extended_Data_Fig_4-Unnamed_55
Genes (5): LEP, PDGFRA, PIK3CG, PIK3R5, PRKCA

Column: 42255_2025_1397_MOESM19_ESM.xlsx-Extended_Data_Fig_4-Unnamed_56
Genes (5): LIF, PDGFRB, PIK3R1, PLCB2, PTPN13

Column: 42255_2025_1397_MOESM19_ESM.xlsx-Extended_Data_Fig_4-Unnamed_57
Genes (5): MAP3K10, PIK3CG, PIK3R3, PPP1R14A, PTPN3

Column: 42255_2025_1397_MOESM19_ESM.xlsx-Extended_Data_Fig_4-Unnamed_58
Genes (5): MAP3K12, PIK3R1, PIK3R5, PPP1R14B, PTPN5

Column: 42255_2025_1397_MOESM19_ESM.xlsx-Extended_Data_Fig_4-Unnamed_59
Genes (5): MAP3K5, PIK3R3, PPARG, PPP1R14C, PTPRD

Column: 42255_2025_1397_MOESM19_ESM.xlsx-Extended_Data_Fig_4-Unnamed_60
Genes (5): MAPK10, PIK3R5, PPP1R3A, PRKACB, PTPRE

Column: 42255_2025_1397_MOESM19_ESM.xlsx-Extended_Data_Fig_4-Unnamed_61
Genes (5): MAPK13, PLCB2, PPP2R5A, PRKAR2A, PYGM

Column: 42255_2025_1397_MOESM19_ESM.xlsx-Extended_Data_Fig_4-Unnamed_62
Genes (5): MRAS, POLR2I, PPP2R5B, PRKCA, RELA

Column: 42255_2025_1397_MOESM19_ESM.xlsx-Extended_Data_Fig_4-Unnamed_63
Genes (5): MYC, POLR2K, PRKACB, RAP2A, RYR3

Column: 42255_2025_1397_MOESM19_ESM.xlsx-Extended_Data_Fig_4-Unnamed_64
Genes (5): NFATC4, PRKACB, PRKAR2A, RASD1, SMAD3

Column: 42255_2025_1397_MOESM19_ESM.xlsx-Extended_Data_Fig_4-Unnamed_65
Genes (5): NGFR, PRKAR2A, PRKCA, RELA, SMPDL3A

Column: 42255_2025_1397_MOESM19_ESM.xlsx-Extended_Data_Fig_4-Unnamed_66
Genes (5): OSM, PRKCA, PTAFR, RHOH, TGFB1

Column: 42255_2025_1397_MOESM19_ESM.xlsx-Extended_Data_Fig_4-Unnamed_67
Genes (5): PDE10A, PTAFR, PTGER3, RHOJ, TGFB2

Column: 42255_2025_1397_MOESM19_ESM.xlsx-Extended_Data_Fig_4-Unnamed_68
Genes (5): PDE1A, PTGER3, PTGIR, RHOQ, TIMM50

Column: 42255_2025_1397_MOESM19_ESM.xlsx-Extended_Data_Fig_4-Unnamed_69
Genes (5): PDE1B, PTGIR, RAP2A, RPS6KB2, TNNI2

Column: 42255_2025_1397_MOESM19_ESM.xlsx-Extended_Data_Fig_4-Unnamed_70
Genes (5): PDE3B, RAP2A, RASD1, SERPINE1, TNNI3

Column: 42255_2025_1397_MOESM19_ESM.xlsx-Extended_Data_Fig_4-Unnamed_71
Genes (5): PDE4A, RASD1, SIVA1, SMAD3, VASP
